Paper: PMC9492781
Source: Rummagene, which extracts columns of genes from supplementary tables. Genes are given as human symbols even where the study used another organism, and not in the table's order.

Column: 41467_2022_33162_MOESM6_ESM.xlsx-Sheet_1-geneSymbol
Caption: composed of 104 regions out of 151,892 regions examined (Fig. 4c and Supplementary Data **3**)  Supplementary Data 3
Genes (94): ACVR2A, AGO1, ALCAM, ANKRD30BL, ARID5B, ASIP, ASNS, BRD7, CCND1, CD99, CHL1, CNNM4, CPEB4, CST7, CXCL12, DGKH, DLGAP2, DOCK11, DPY19L2, DUX4, DYNAP, EDEM3, EEPD1, EFR3A, ERBB2, ETV1, EXOC6B, EXOSC9, FAM120A, FAM171A1, FAM20A, FFAR4, FLRT2, FZD7, GMDS, GPC5, GRIA3, HLCS, ICA1, IFTAP, IRAG2, IRX2, ISOC2, ITIH6, JDP2, KLF12, KLF4, KLK13, KSR2, LHFPL4, LRP1B, LRRC32, LYVE1, MAGEB1, MROH5, NBAS, NCF2, NFE2L3, NUDT7, OLFM3, PAXBP1, PCDH11X, PHEX, POMK, PRKX, PRMT9, PTPRG, PXDNL, RNF39, RPS6KA6, SENP1, SFSWAP, SIPA1L3, SLC16A2, SLC35F4, TENT5A, TENT5D, TMC4, TNFRSF11A, TNIK, TSC22D3, TXNL1, UFL1, UPP2, VAX1, VWA3B, WDR82, XRN2, ZC3H12C, ZFHX3, ZFHX4, ZNF329, ZNF362, ZNF721

Column: 41467_2022_33162_MOESM6_ESM.xlsx-Sheet_1-nodeName
Caption: composed of 104 regions out of 151,892 regions examined (Fig. 4c and Supplementary Data **3**)  Supplementary Data 3
Genes (91): ACVR2A, AGO1, ALCAM, ARID5B, ASIP, ASNS, BRD7, CCND1, CD99, CHL1, CNNM4, CPEB4, CST7, CXCL12, DGKH, DLGAP2, DOCK11, DPY19L2, DYNAP, EDEM3, EEPD1, EFR3A, ERBB2, ETV1, EXOC6B, EXOSC9, FAM120A, FAM171A1, FAM20A, FFAR4, FLRT2, FZD7, GMDS, GPC5, GRIA3, HLCS, ICA1, IRAG2, IRX2, ISOC2, ITIH6, JDP2, KLF12, KLF4, KLK13, KSR2, LHFPL4, LRP1B, LRRC32, LYVE1, MAGEB1, MROH5, NBAS, NCF2, NFE2L3, NUDT7, OLFM3, PAXBP1, PCDH11X, PHEX, POMK, PRKX, PRMT9, PTPRG, PXDNL, RNF39, RPS6KA6, SENP1, SFSWAP, SIPA1L3, SLC16A2, SLC35F4, TENT5A, TENT5D, TMC4, TNFRSF11A, TNIK, TSC22D3, TXNL1, UFL1, UPP2, VAX1, VWA3B, WDR82, XRN2, ZC3H12C, ZFHX3, ZFHX4, ZNF329, ZNF362, ZNF721
